Gene lists read by software from the paper's tables and supplementary files (Rummagene). Names were converted to human gene symbols, whatever the organism studied; row order is not kept.

Genes (8): COL3A1, COL7A1, DEGS1, GAPDH, HAS1, HAS2, PTGS2, SPTLC1
Column: ijms-25-00083.nxml--Gene
Caption: Synthesis Platinum Master Mix (GenDEPOT, Katy, TX, USA). The primer sequences are shown in **Table 1**  Sequences of the primersGAPDHCOL7A1HAS1HAS2LCB1Gpx-1TNF- αIL-1αCOL3A1DEGS1TNF -αCOX-2

Paper: PMC10778591
